Paper: PMC8025550
Source: Rummagene, which extracts columns of genes from supplementary tables. Genes are given as human symbols even where the study used another organism, and not in the table's order.

Column: 40170_2021_Article_251.nxml--Unnamed_0
Caption: in patients with high ISUP grade, revealed using univariate analysis (P < 0.001) (Table **5**)  Expression of target genes in patients with clear-cell renal-cell carcinoma characterized by high/low ISUP nuclear grademRNA expression (× 100)FOXC2CLIP4PBRM1SETD2BAP1KDM5CAQP1DDX11BAIAP2L1TMEM38B
Genes (10): TMEM38B, AQP1, KDM5C, SETD2, CLIP4, DDX11, BAIAP2L1, PBRM1, FOXC2, BAP1

Column: 40170_2021_251_MOESM1_ESM.docx-0-Unnamed_0
Caption: relative expression levels of the target genes. PCR primer sequences are shown in Table **S1**  Additional file 1: Table S1
Genes (11): BAIAP2L1, AQP1, GAPDH, BAP1, FOXC2, KDM5C, CLIP4, SETD2, TMEM38B, DDX11, PBRM1
